Paper: PMC13551313
Source: Rummagene, which extracts columns of genes from supplementary tables. Genes are given as human symbols even where the study used another organism, and not in the table's order.

Column: crc-26-0496_supplementary_table_s1_suppst1.pdf-0-Antigen
Genes (21): ENTPD1, CD47, CD33, CCR7, CD38, CLEC4C, CD19, TNFRSF9, CD14, CLEC9A, IL3RA, IL7R, PTPRC, CD27, CD4, THBD, FCGR3B, CD8A, ITGAE, B3GAT1, CXCR5
